Source: Rummagene, which extracts columns of genes from supplementary tables. Genes are given as human symbols even where the study used another organism, and not in the table's order.

Genes (20): ITGB1, TGFBR2, LAMA2, SMAD7, LAMC1, SMURF2, ITGA5, COL8A1, SMAD6, COL4A2, FN1, TGFB1, DCN, FBN1, EMP3, COL3A1, LAMB2, COL6A1, ACVR1, COL4A1
Column: JAH3-12-e029676-s001.pdf-3-ACTA2; JAH3-12-e029676.pdf-41-ACTA2
Caption: as previously described. 19 The forward and reverse primer sets are presented in Table **S1**  Table S1Figures S1–S5  Click here for additional data file

Paper: PMC10356057
